Paper: PMC10871465
Source: Rummagene, which extracts columns of genes from supplementary tables. Genes are given as human symbols even where the study used another organism, and not in the table's order.

Column: nihpp-2024.02.07.24301824v1.nxml-Table_2-Gene
Genes (12): MTF1, NCOA3, LRRK1, DUOX2, PDGFRA, CASP9, WNT10A, KDF1, FER, SIX1, KIAA0586, NPHP3

Column: nihpp-2024.02.07.24301824v1.nxml-Table_3-Gene_of_Interest
Genes (9): TRIM2, WNT10A, KCND2, MTF1, SIX1, PDGFRA, CASP9, LRRK1, NCOA3

Column: nihpp-2024.02.07.24301824v1.nxml-Table_5-Gene
Genes (8): TRIM2, WNT10A, LRRK1, CASP9, SIX1, PDGFRA, MTF1, KCND2
